Paper: PMC12829215
Source: Rummagene, which extracts columns of genes from supplementary tables. Genes are given as human symbols even where the study used another organism, and not in the table's order.

Column: 40359_2025_Article_3880.nxml-Table_2-Participant
Genes (19): KRT1, KRT10, KRT14, KRT15, KRT16, KRT17, KRT18, KRT19, KRT20, KRT23, KRT24, KRT25, KRT26, KRT27, KRT3, KRT4, KRT5, KRT7, KRT9
